Gene lists read by software from the paper's tables and supplementary files (Rummagene). Names were converted to human gene symbols, whatever the organism studied; row order is not kept.

Genes (1621): FANCL, MAT2B, HPSE2, RHOBTB1, SLC14A2, TCF7L2, ADRA1D, WDR75, FOXQ1, LDLRAD3, RASAL1, ATP11B, TBCA, FAM135B, NGFR, ADAMTS20, HNMT, TENM3, RUNX1T1, NMI, EXOC6, EIPR1, ZNF518A, ZNF430, SRL, LMAN1, LRP12, GPR45, TNFRSF21, TENM2, PEX14, KLF7, APP, CHODL, GPD2, SLIT3, ERC2, PIK3AP1, TSPEAR, TASL, HDAC9, DES, GFRA2, TBKBP1, PRDM8, KDM3A, SHC4, EFCAB11, MSI2, ACO1, CP, SLC24A2, LARGE1, SLC28A3, SDK2, CD1D, MAGED1, SRRM4, MAP2K5, SGMS2, ZFP90, TLE3, SIL1, PTPRT, SLC10A1, TPK1, TFAP2A, CDCA7, BNIP2, DCN, PTPRD, NR2F2, PIK3R1, SLF1, SMARCE1, DCSTAMP, ARAP2, CD82, ST6GALNAC3, YTHDF3, PARP8, SPATS2L, RXFP2, CDK14, ZIC5, KCTD12, AK8, HSPA13, ETS1, TMTC2, SAMD5, ZMYND11, GKAP1, PBX1, INPP5A, ANKS1B, TOP2B, KCTD16, NXPH1, ZFHX3, ATP10B, DDO, AIPL1, ACKR3, SP3, TTN, ICA1, ADAMTS9, NRP1, WARS2, MSC, UBR3, EPHA6, MID1IP1, PRDM6, SPANXC, GJB5, KLHL1, RNF144A, OSTF1, N4BP1, ZNF518B, PRSS12, MBOAT1, HS3ST5, METTL4, GRXCR1, C1D, ZNF462, MEF2C, OLA1, RAB38, SSTR1, LGSN, DNAH5, ZKSCAN2, PPP2R2B, CYRIA, DCTD, CALD1, PRPS1, CDH3, SPOCK3, ZNF703, IL20RB, MPHOSPH6, CDH2, PHOX2B, TUBGCP5, LIPC, CSTPP1, MEP1B, PRNP, ZNF385D, CTPS2, MON1B, ADTRP, MITF, SV2B, CRPPA, CACNG3, PMFBP1, YWHAB, TENM4, C1orf35, PLOD2, WDR1, LHFPL3, TMEM38B, BARX2, AUTS2, NMBR, ZFP36L1, CTBP2, CNTN6, ITGB8, SH3BGRL, DNAJC3, LRRC7, SLC9A9, ABLIM1, RRP15, CSNK1G3, CDH11, FANCF, RNF220, MDGA1, TOX, MAIP1, NFE2L2, NLGN1, GRID2, PTPRK, DGKG, EMX2, H3-4, DLC1, MKI67, ANXA1, ERRFI1, CLINT1, FAM170A, GREB1L, BEND4, BMP2, TFEC, PALLD, GPC4, ST6GAL2, CXXC4, MTERF1, DACH2, METTL2B, GLP2R, ARSJ, CNTN5, SLC24A4, CPM, FERD3L, ITGB4, ICOS, COX7C, GFRAL, TRIM44, EPHA4, NEGR1, SLC35F5, NUS1, APIP, SORL1, SLC26A7, DIAPH3, RBBP6, PLAGL1, NOA1, PLXNA4, MYCN, MCTP1, CADPS2, GFRA1, NOX4, SPANXN1, VWC2, TBR1, POU4F3, PAX6, MXRA5, FBXL17, CDH23, PRKCA, ZNF611, NECTIN1, CHRNB4, FTO, BRINP2, FAN1, XPOT, INSIG2, INHBA, FOXA1, SPANXN4, TMEM68, TBL1XR1, BTNL8, RIMS4, HS1BP3, MAP3K1, IGSF11, TBC1D22A, CRBN, CCDC85A, GOPC, MDFIC, UGT8, EDNRA, HCCS, ADRB2, ADGRB3, TBC1D32, NAALADL2, CAND1, DAB1, AADAT, FBXW7, KIAA1217, CNOT4, STAG1, ARX, LCLAT1, EOMES, SLCO3A1, MC4R, SMOC1, SST, ADAMTS17, SCFD2, COLQ, UNCX, TPTE, ZNF608, ZIC1, SORCS3, FSIP2, PIK3CG, ITGB1, ARPP21, UST, RORB, FREM2, MYL10, CYP26B1, ZNF22, FMR1NB, ARL4A, NOCT, MAP3K8, GRID1, POU2AF2, RIPK2, PLA2G4F, CDH18, HEATR5A, KRTAP19-8, NYAP2, KPNB1, GPC3, HS3ST4, KIF16B, LPP, TOX3, MRPL46, E2F7, KCND2, DPH5, MN1, SLC25A13, MGAT4C, LDB2, NEDD1, UNC5D, AGMO, KCNIP1, CDH5, FAM107B, STRA8, GPR139, SPTLC3, MSRA, AGBL4, FBXW11, CDH7, FCRL2, TMEM161B, KCNB2, KDF1, CSRNP3, NCAM1, RNH1, GPR156, CA10, TLE1, PPP1R2C, DYNC1I2, TSPAN5, HACE1, ELP4, IBTK, DORIP1, MSX2, METTL24, GPR101, ADRA2A, DCAF4, CBLN1, GASK1B, CAAP1, PDCD6IP, FBXL4, DSCAML1, SULT1C4, FAT3, PDSS2, GCOM1, BPIFC, FGF14, TRIO, COX7B2, PKN2, ATP6V1C1, CDH20, VWC2L, TECRL, HS3ST1, HHEX, DNM3, LRRC30, MECOM, GPAT3, ESRRB, RPS6KA3, DCBLD2, PLCB1, SEM1, ARRDC4, WT1, SAFB, CDH19, TOP1, VPS53, RNF145, FOXS1, C1QTNF9, BMPER, LRPPRC, VGLL3, PRKD1, SLC39A10, SLC6A9, NDST3, GRIN2A, RHOBTB3, DYRK2, CCDC178, ABCB5, GABPA, NCAM2, SLC35F3, ZNF100, OR2H2, ZNF124, ASAP3, XIRP2, EBF1, ATP9A, NFIB, PAMR1, DOCK4, SATB2, CDKL5, UGT2B28, COP1, GP2, PRICKLE1, ATP6V0A1, WDR7, CEP95, ROCK2, HEMK2, BACH2, DYNLRB2, POU1F1, CPS1, THBS4, DLGAP2, SESN3, TPRG1, FOXB1, VPS41, EIF4E, TAB2, TBL1X, GAREM1, ELMO1, NCOA2, KCNA4, SPON1, GALNTL6, PPP1R3B, FRMD4B, PRIM2, CHRDL1, CPE, MIS18BP1, MAGEC1, ANAPC10, BBS9, CNTLN, PHAX, CSTF2, POM121L12, PCDH10, PROX1, MGMT, NOVA1, RBSN, FSHR, MAST4, SF3A3, FBXO8, GAD1, ACTRT2, ZNF648, DIPK2A, ALDH1A2, CNTNAP2, FZD1, EDIL3, CDIN1, FHOD3, COL11A1, SRSF6, ZFYVE1, SPTSSA, DOCK3, PRLHR, FGF20, EYA4, CLDN12, ZNF521, GRIK4, SOBP, MYO3B, MACROD2, ZC3H3, SIPA1L3, AGTR2, DHX35, PPARGC1A, PAX3, ITGA6, AFF2, SALL1, CAMK2D, SUDS3, HRH2, CEMIP2, DTWD2, DDHD1, SNX16, ERI3, OGFRL1, SLC10A2, CDC14C, HTR1B, ANKRD30BL, HIVEP1, LRP6, CDH13, STK33, LHFPL1, ANKRD30A, DNAAF6, TDRD3, MYT1L, REG3G, RAD51B, NUDT12, OLFM3, PID1, ACTR3B, ROPN1B, WNT2, ASXL3, NUP93, PTER, GATB, ESRRG, SVBP, NR4A2, SEMA6A, POU3F3, SPATA17, PTGER4, SDK1, CPO, OTOP3, GPC5, IL1RAP, PTPRG, NRP2, KLF4, RSU1, CFAP58, SERTAD4, CCNC, PRKX, WSCD2, RSPO4, RAB11FIP2, PGAP1, CNTNAP5, RGS9, CCSER2, TRHDE, DCAF12L2, HACD1, SMC2, CSMD3, DROSHA, CYP7B1, NMNAT3, SPRY2, EDA, BTBD9, OTOL1, CASQ2, CAMTA1, SNX19, TBX3, CENPW, MVB12B, TRPV3, TMEM135, CHMP2B, GPATCH2, GBX2, FZD8, EFR3B, CREB5, BTNL3, FAM110B, ID4, ARL13B, AGXT2, RBMS3, GRIA3, GLIS1, PIK3C3, C1orf87, ZEB2, TMEM132E, PDHA2, RALYL, MTPAP, GORASP2, SLC1A2, SMURF2, CBLN4, MAGED4B, CREB1, ZNF674, SMARCA2, PSMF1, PTCHD1, PTCH1, ARID1B, NPY, ALG10, CDH12, COXFA4, ITGA4, FKBP5, CASK, NEO1, ZIC3, PPM1B, DMRT3, SIM1, PRR20A, MRPS18A, SQOR, FGFR2, SPRY1, MSR1, CCDC68, PLA2G4D, NDST4, MEGF11, IRX2, FAXC, PCDH8, ELP3, BCL6, ODF1, ZNF804A, RMI1, ZDHHC15, WWOX, RPS6KC1, RARB, FLI1, TMPRSS15, NFIA, ACVR1, WNT5A, RAPGEF2, FIGN, TRNP1, NEK10, POU6F2, SSTR2, LRRC58, LNPK, DCAF8L1, SORCS1, SLC16A7, ATP23, ACOXL, CLNK, ONECUT1, PPP3CA, PGRMC2, GOT2, CSPP1, VPS13C, PTPRU, MEIS1, GRIK3, SLC38A6, RRAGC, GRIK2, BRINP1, LRP4, IGF1, BPGM, RFX3, PBX3, BCL11B, NRXN1, ZNF704, ZDHHC1, UBE2E2, GPR39, DISP3, RCN1, FJX1, APTX, MACIR, VAT1L, HAO1, TRPS1, LHX2, TNC, RCOR1, MZT1, IQGAP1, HIVEP2, ADRA1A, LAMA3, QTMAN, TGFBRAP1, ATXN7L1, MAGEB18, MEOX2, HHAT, B3GAT2, SLITRK6, LMO1, ROR1, TSHZ2, KCNH8, BARD1, SRBD1, OXGR1, BLNK, RBFOX1, NSUN3, TRIB1, SYT9, GPC6, MAGEA11, SOX1, MKNK1, LIPG, RUNX1, CDX2, RNASE4, RPRM, PRTFDC1, MROH9, NELL2, EPHA7, FMN1, SUCLA2, PDZRN4, COG6, GPR26, RBMX, LPAR6, ST8SIA3, ST8SIA6, WDR45, GLI3, DERA, STXBP6, B3GLCT, TNS3, GALNT14, FRK, FCRL3, PBLD, ARHGAP21, POU3F4, ZHX3, DUSP16, COL15A1, FBXO15, CLEC14A, SLITRK2, TPH2, GCDH, MED13, XRRA1, NT5DC1, OR4E2, TRIM29, ACTL7B, PSD3, NR5A2, MLN, LMO2, SLC4A3, MED13L, TYW3, CILK1, KIAA0825, KLF12, KHDRBS2, PRDM16, RHOG, DMD, COL23A1, METTL15, TYRP1, FOXG1, SOX14, SLC25A21, ONECUT2, INSC, GLCCI1, PELO, SKAP2, SEMA5A, DLX2, SH3GL2, TCERG1L, ZNF618, SEMA6D, AK4, IGFBP2, PTBP2, NSD3, QKI, SMARCA1, ACVR2A, BRINP3, TUSC3, ITPR1, STMN4, WNK1, OPHN1, DDX18, TFAP2D, SVEP1, GK2, ISL1, ZNF536, IRX3, PCDH1, SOX5, ADCY8, HOXD9, SPRY4, EYS, CRIPTO3, EGFLAM, SOX6, RBFOX2, GRB14, CYLD, DUSP6, FUT8, GYPC, LRRN3, DOCK2, ANKRD11, PARD3, PTCHD4, TBC1D23, PRELID2, TAF4B, UBALD1, BTG4, KLHL24, ZFPM2, PLCL2, UBXN2B, LRRTM4, PLSCR5, MATN1, RBM19, HNRNPA3, FOLH1, PRDM14, ZIC4, WSCD1, ADCYAP1, CNTN3, GPAM, PARK7, PLXNA2, ANGPT1, ADCY9, F13A1, RAPGEF5, KLHL6, RALGAPA2, ZBTB20, SCRT2, THSD7B, PKIA, EN1, CTSO, ASXL2, ACTRT1, PLS3, SS18, CFAP20DC, ATG4C, CNKSR2, VRK2, ZNF804B, GPR174, CLYBL, CDC73, INTS10, PARG, NEIL3, CFAP299, EXOC2, SLC25A36, KIF26B, ROBO1, MEGF10, DKK2, COX6A1, PDGFC, CREBL2, CCSER1, SFRP1, COPS8, HAND2, RAB28, FAM53A, DMAC1, G2E3, CEP44, TRIM42, TRIM24, NRG3, BCHE, TRIML1, ADAMTS2, DNAH11, VPS35L, DEFB112, RYR2, COBL, HSFX1, MAF, HTR7, LRMDA, FSCB, CNKSR3, DLG2, LRRN1, HIBADH, PLEKHA5, CDH4, CRIM1, ITGAV, SCAF8, EPHA3, CAPZB, GRIP1, FST, KIF27, ABRA, CELF2, SDCCAG8, CAMK1G, PIRT, NPSR1, AGAP1, CSMD1, HS6ST1, BCAS3, GALNT11, NBPF8, RAPGEF3, ASB18, GALNT13, ARAP3, IQCJ-SCHIP1, PACSIN2, PCDH9, DEFB116, TBX5, PLEKHA6, NDUFS4, PSAT1, NNT, CEP162, AKAP6, KIF2B, ZNF365, SALL3, PAX8, CD180, CDKAL1, VPS13B, CEP170, CADM1, GCC2, OR8K1, SCML4, XYLT1, SPAG17, DDIT4L, SMIM21, CCT6B, CPNE7, TENM1, KYNU, CCDC93, TTC29, TSPAN9, CHL1, CCDC158, RBPJ, FGF10, PITX2, NKX6-1, RBM46, CLSTN2, EVX2, POLA1, MED27, RGS18, ATG5, ABCA12, RABEP1, DOK5, PDGFRL, PKNOX2, DPP6, RIMS1, NPAS3, CYYR1, EBF3, TENT5A, ARMH3, PPP1R3A, EIF3H, CA8, RFC3, JAZF1, GRM8, NFASC, CXCR4, LRRIQ3, TRPC4, NKAIN3, ATP1A1, KCTD8, IFT81, WDR41, ZFP64, KIRREL3, ITPRID2, AOAH, EIF3M, BARHL2, ZNF407, PRICKLE2, FAM76B, DYNC1I1, SCRG1, SASH1, POU3F2, L3MBTL4, ATOH7, TOM1L1, TSLIG3A, ZFAND3, CDC50B, EHF, ZHX2, LRRN2, PMCH, ULK4, RIOK2, SIX1, SIX4, UGT2B4, PDZRN3, AGTR1, AMZ2, IMMP2L, RWDD3, GNAQ, KCNT2, SKAP1, ADAMTS18, MDGA2, CDC27, ETV1, PLPP3, SLC30A8, CNIH3, PMS1, PKD1L2, FOCAD, TSHZ3, ETNK1, TMEM131L, GRM7, HOXA3, CCDC171, OLIG3, SLC39A11, DCLK2, PEPD, MUSK, DTNBP1, VPS50, SGCD, TXNL1, NXPE2, OPA1, SCAI, GATA3, CDS2, PRRX1, TBX18, CPSF2, SMAD2, CRYZ, SGCZ, PGCKA1, SYT1, ADGRL3, LRIG3, CPA3, CNTN4, SUCLG2, EFR3A, GOLIM4, CAVIN2, TGFBR1, NUDT7, LRP1B, CMC1, ADGRL4, SUGCT, JAG1, ARL6IP6, USP46, MGAT5B, TRPM3, ZNF429, BCOR, CDH8, ANKRD29, UVSSA, CWC22, PLA2G4A, UPK2, HGD, PCSK5, SETBP1, FRMD4A, FSTL4, PNOC, SPIDR, CLDN18, OPCML, TAFA1, ALCAM, NR0B1, SLC35G2, HTR1F, PLEKHM3, DMRT2, PKHD1, EPHA5, CLCN2, TMEM132D, TMEM26, BUD13, CENPC, RGS3, KCNJ2, PPTC7, LPIN3, C12orf76, NBAS, DYSF, PRMT8, GSDMC, LHX5, PCDH17, DNPEP, UACA, ANKS3, PLA2G6, MEIS2, ZNF644, DSC3, TMEM114, PRR16, KHDRBS3, ANKRD55, LRRC3B, SATB1, GBA3, C12orf42, ASIC2, MACROD1, SPATA19, DCC, CETN3, MCTP2, SGCG, GLIS3, HTR2A, SYT4, ZFAND1, CTNNBL1, CCNG1, ANTXR2, ARHGAP20, SCAPER, CBLN2, PRKAR2B, DEPDC1, TMEM232, SYT2, GRIN2B, AP5Z1, ALK, MSTN, DTL, CADM2, ZNF730, EXT1, IHH, IGFBP3, ZBBX, OR4C12, CHD6, FAM241A, CASZ1, THSD4, ELAVL2, KCNMB2, KIZ, GLUD2, HS6ST3, IFNAR2, MBIP, AZIN1, MCC, SAXO5, C14orf180, PRMT6, LHX8, POT1, DPYD, SMAD1, NDFIP2, TCOF1, TEX29, SEC16B, FOXP2, NUP210, ADAMTS1, HHIP, DAB2, GMDS, CD47, ZNF257, MMUT, PITPNC1, PRSS55, VWA8, TET2, TFAP2B, CHMP4C, FGF18, AKR1D1, SPRY3, ZNF516, APCDD1, CYBRD1, COL25A1, CAPRIN1, SHOX2, ZNF770, PHB1, FOXN3, LSAMP, CYLC2, RBM27, MAD1L1, HMGCLL1, ZFHX4, PSMD7, NTRK3, RGPD1, PLD5, GALC, DAD1, MED30, NRIP1, KCNJ6, CFAP73, MAGEC2, KCNU1, WDR72, DPP10, PKM, HNRNPD, ATP13A5, MYOF, PCDH20, EMCN, FAM204A, KLHL29, DPH6, STAT3, CACNA2D3, CTNNA2, PRDM13, PLPP4, ARL15, PLCB4, DCDC1, TMEFF2, TLL2, GORAB, ASCC3, CLMN, LRFN5, RPS29, RREB1, BAGE3, UBE2NL, ADGRF1, ERBB4, MELK, TNFAIP6, PRDM1, ANXA2, LRATD1, CACHD1, MSI1, METTL8, SLC17A6, NUP35, OR8J1, CTNNA3, SYTL4, SNTB1, JADE1, BUB3, SYT10, ZC3H12C, ST8SIA2, PARP4, TFCP2L1, NEUROD1, MMP16, TANK, KLHL25, NKAIN2, NFAM1, MAB21L3, RHOB, COL4A6, LY86, TBC1D16, MBNL2, GALNT10, ENOX1, EDDM3A, DACH1, CHST9, RPL10L, DEFB118, EIF5, TAFA2, CCT8, KCNH7, IMPG1, REST, NEDD4, PARD3B, PXDNL, ADGRL2, QDPR, NPVF, GALNT5, PSMD14, ARSI, AFF3, SPDL1, TMEM182, TMEM178A, GABRA2, TSN, PAX1, IL25, ARHGAP26, TLE4, XKR4, CCDC196, BBX, PEX2, OSR1, SMG6, SMPD3, MAML2, MANSC1, IQSEC1, EGLN3, C12orf56, TNIK, FRMPD1, ATRNL1, FSTL5, TSPAN11, FOXP1, GRIK1, SLITRK1, C1orf94, CPLX2, SND1, GBE1, LDLRAP1, IKZF2, ANKS1A, GLI2, UBIAD1, BHLHE40, PTGR3, FHIP2A, FAF1, EYA1, THSD7A, CHRM2, MRPS9, NAV2, ROBO2, CSRP2, KDM4C, CDH22, SLC6A15, KLRF1, LAMA4, RASAL2, IRX1, S1PR1, ASTN1, PABPC4L, GRIN3A, KMT2C, ZC3H15, PPP3CB, ATPSCKMT, SPATA6, MYLIP, ZNF507, GCFC2, GXYLT1, DNER, CAMKMT, TCF12, HNF4G, SH3TC2, ATP13A3, ASB3, SMAD7, TCF4, MEGF9, SERF1A, TM9SF4, TANGO6, PPP2CB, NEBL, CDH10, SPATS1, ABCC4, H2AC25, CCNH, C6orf118, BTG1, RGMB, VAPA, PCDH7, PRDM9, PACRG, NOX3, FGF13, LRRC4C, EEF2KMT, PDE4D, AP2B1, GJA1, C4orf33, SEL1L, XRCC5, RASGEF1B, HABP2, RORA, ISX, IL1RAPL1, SLC52A3, ERICH3, EXOC4, TBX15, DENND1A, ASTN2, POLR1F, INTU, SLC5A3, ARHGAP15, NR3C2, FASTKD2, PDE11A, PTPRM, PCDH18, IFTAP, ASCL1, RTP4, OR2S2, PHF20L1, TNP1, BNC2, USP9X, TTC39B, OLFM4, KCNJ3, DGKB, CD69, ZMAT4, MLLT3, IQCH, HTR1E, TLL1, BACH1, NRXN3, SLC8A1, MRPS30, TIAM1, AATF, MAFB, SLIT2, CACNA1E, ZBTB16, TUSC1, KLHL14, RERGL, ADARB2, P2RY10, GRAMD2B, AGBL1, EFNA5, CACNG2, ZNF717, ATP5MC3, ALX4, IRX4, FERMT1, NHLH2, LINGO2, DOCK10, TRIB2, KIF26A, CDH6, PAPPA, ETAA1, PRKN, LMO3, CDH9, APOB, TAFA4, ADAMTSL1, ASPG, BTBD3, DUSP26, TANC1, FHIT, MPPED2, FAM9B, EPM2A, HLA-C, INO80D, OTP, TLR4, VTI1A, PLCL1, MAP3K7, BCL9L, PREP, SFMBT2, C11orf87, FBXO33, TNR, TMEM215, SUPT3H, DEDD2, KLHL4, LRP8, HS6ST2, TTLL5, USH2A, FREM1, LRATD2, NEUROG2, SNTG1, AXIN2, MYLK2, GABRG2, NHEJ1, TMCO5A, ERCC4, EFS, PAPSS1, STX8, HSF2
Column: 41467_2019_12764_MOESM5_ESM.xlsx-Sheet1-List_of_HAR_and_HAR-BRAIN_genes
Caption: 1711 HAR-associated genes were present in AHBA (referred to as HAR genes; Supplementary Data **2**)  Supplementary Data 2

Genes (439): BAD, PMM1, ECHDC1, ANKRD6, SCN2A, GALNT17, HPCAL1, TXNDC9, PJA1, TMTC3, MAGEH1, RIC8A, ATP2C1, SNCA, ZFTRAF1, PLPP5, PTCHD1, TIMD4, RHEBL1, BNIP5, FAS, FBXW9, RS1, OSCP1, SDHAF1, PLXNA1, CFAP100, MBLAC2, GGCX, SLC45A2, TAMM41, CACUL1, OVOL2, SLC16A2, KIF22, MORN4, SFTPD, NOL4, FAM131A, ARRB2, SLC9A6, FXYD6, DCHS2, COQ7, KIF17, MLIP, PPP1CB, TXNRD3, MSANTD1, TRIM68, NRCAM, L3MBTL4, KYAT3, PRSS12, VOPP1, WDR3, CERS6, KCNJ12, AGPAT2, TRIM6, INSM1, NELL2, PHF20L1, TMEM86A, WNT4, NEK2, COPRS, PSMA6, SCN3B, ASS1, MDP1, SPRN, MACIR, CARTPT, GYPB, CDH8, KLHL12, SLC7A4, BYSL, MDFIC, CSTF3, POLR3K, P2RX5, SNX3, HDC, TWIST2, EFNB2, ERH, SLC39A10, NT5DC3, KCNA5, MB21D2, PIP4P1, UHRF2, CYLD, GPM6A, CDS2, CBLN1, TMEM54, FDX2, TUBB8, ZBTB44, TM6SF1, SAMD14, FADS3, CAPN12, NUP85, COP1, NT5DC2, NEXMIF, ATP7A, CA10, TYW5, DNAJC2, TPH2, PI15, DDX25, ARHGDIG, IHH, SNX10, ZNF350, KCNN2, SMYD3, AZIN2, SVOP, SAYSD1, CDH9, ACOX3, TMEM65, KNCN, COL11A1, CD5, MOV10L1, ARMC10, BAIAP2L2, ZNF215, GSG1, CDC42SE2, RTN1, FAM110C, MAT1A, KCNT2, CHSY3, LRRC8B, TMIE, CD200, TUBA4B, EFR3B, NEUROD6, CMTM1, MAL2, NUDT4B, TAPT1, STOML1, NMNAT3, ZRANB3, TRIB3, MYBPC2, RAB27B, C1R, ARPC4, MCM10, FIGNL2, KAT14, ANKLE2, ST6GALNAC5, LCMT2, FAM133A, CPNE8, TUBA4A, MED10, DCP2, PRKDC, ITFG1, CYP46A1, CRH, HDAC9, UQCC6, SLC7A3, TCF20, TIPE1, SLC8A2, GDF10, DNASE2B, BABAM1, KRAS, ADTRP, BTRC, ZBED8, ATP6V1C1, RRN3, PCDH18, DDIT4L, BAIAP3, PNOC, FZD3, STRAP, SMIM19, TP53BP1, SLCO4C1, FRMPD2, LPAR3, PPOX, TSN, RPGRIP1L, DCAF4, WTAP, CORO1A, OLFM3, METTL6, FRS3, B9D1, ACTR10, VIP, LMAN2L, DEDD2, CUL2, RFLNA, GDA, ITPKA, SPTSSA, CHRM3, ZC2HC1C, WDR54, RBMX2, DYRK2, PPEF1, IGSF11, USP7, GGN, LY6H, DUSP3, RBM26, SH3BP5, ADCK2, SLC30A3, PCDH8, VIT, MAOB, SLC35B1, PRICKLE2, RTP1, SEC24D, SH2D5, PWWP3B, FRMD6, C17orf58, NTRK2, GLRA3, LRRC73, TFCP2, CGREF1, BEX2, C12orf42, NMT1, KPNA2, PCDH10, NRAS, ADGRB3, GRM1, AQP9, CCNYL1, KRT83, CABYR, NAGK, CRIP2, CALCRL, OTOGL, NUBPL, SND1, CLPB, ABCC12, SCAPER, MYBPC1, CHRNA6, COL23A1, TUSC3, NGB, ARF3, MINAR1, HSPA13, PDCD2L, RCN2, LONRF2, GULP1, EEF1AKMT1, SPACA9, ASMTL, ZBTB41, FBXL2, PPIL6, NBL1, C3orf52, STYK1, MRPL28, MRTFB, INTS3, FBXO6, PSCA, GRIA3, AP1M2, DCDC2, KCTD6, NUDT10, KIAA1549L, ARSJ, RGL1, FAM241B, PGAM5, CYP26A1, PKD2L1, NETO2, ASH2L, VPS37D, SCG3, TMEM106C, TMEM108, CCDC85A, TTPAL, DZIP3, LYPD6B, DGKB, NMU, STRIP1, OPRM1, ATG7, CDK1, CACNB2, SMARCAL1, TOR3A, TOM1L1, ZNF202, DCUN1D5, MYH7, MTARC1, MARCHF1, DYNC1I1, FNIP2, CYB561, TBPL1, MEA1, TSPAN33, TNFRSF11A, KCNB2, CMTM8, RPA2, CYRIA, PARP8, UAP1, MAPK11, AMIGO2, UBE3A, NLE1, TCERG1L, DLEU7, CHL1, CBLL1, CCDC68, SPMIP2, TM2D3, CFAP251, CIB1, COL12A1, FHIP1B, MGAT2, CDK20, ADAMTS3, PCDH20, SHC2, ACSM6, RNGTT, PPP6C, CEP72, PSD3, ECRG4, CUL4A, ARHGAP28, DNAH7, PWP1, ARL15, LRRTM4, RBP4, ANO3, LRRC47, CMTM4, MELTF, WSB2, GSKIP, PIK3CD, TNN, C17orf67, NR1H3, CALB1, SLC1A6, FREM3, TMEM59L, SPICE1, CYP4X1, ANXA8, RBM24, TAC3, GUCY1B1, PDCD6, EFHC2, SEMA4F, C2orf80, DENR, TPST1, B3GALNT1, SHISAL1, RAB11FIP1, MED4, KLHDC8B, CDH10, HECTD2, CDC16, STK16, ADCYAP1, PQBP1, DCAF11, RFK, PCDH19, HPCA, TMEM186, GOLPH3L, SERPINI1, UBQLNL, FAM47E, ASXL3, STX12, SLC27A2, LAMB1, PPP1R12A, JAZF1, CXXC4, RTL8C, CST5, STX1A, ANKRD55
Column: 41467_2019_12764_MOESM6_ESM.xlsx-Sheet1-List_of_DMN_genes
Caption: all p < 0.004 were taken as the DMN’s most differentiating genes (Supplementary Data **3**)  Supplementary Data 3

Paper: PMC6813316
